Source: Rummagene, which extracts columns of genes from supplementary tables. Genes are given as human symbols even where the study used another organism, and not in the table's order.

Genes (20): ABCE1 ABCC5 ABCC2 CYP2A6 SLC16A1 ABCC10 SLC12A2 CFTR ABCC3 CYP2E1 CYP24A1 ABCC1 ABCA1 SLC6A4 CYP7A1 SLC15A1 CYP1B1 CYP3A4 ABCC4 ABCC6
Column: v1.xml-Table_1-Unnamed_1

Paper: PMC7061715
